Paper: PMC12083360
Gene lists read by software from the paper's tables and supplementary files (Rummagene). Names were converted to human gene symbols, whatever the organism studied; row order is not kept.

Column: jitc-13-2-s002.xls-Table_S5-Table_S5_Summary_of_primer_sequence
Genes (11): CCL7, CD248, CD68, CSF1, GPSM1, IL10, IL34, LGALS3, MRC1, VEGFA, VEGFB
